Gene lists read by software from the paper's tables and supplementary files (Rummagene). Names were converted to human gene symbols, whatever the organism studied; row order is not kept.

Genes (12): CD14 CD19 CD200 CD200R1 CD80 CD86 CEACAM8 IL3RA IL7R KIT NCAM1 PTPRC
Column: IID3-10-e648-s003.docx-1-Specificity
Caption: cm from a lesion skin (ethics NW10/H1005/77). Volunteers (demographic data in Supporting Information: Table **S1**)  Supporting information  Click here for additional data file

Paper: PMC9168552
